Source: Rummagene, which extracts columns of genes from supplementary tables. Genes are given as human symbols even where the study used another organism, and not in the table's order.

Genes (13): APOD, APOA4, LBP, THRB, FBLN1, MFAP4, LUM, PON1, APOA2, APOC1, PRR4, APOA1, ITIH4
Column: v1.xml-Table_3-Symbol; v2.xml-Table_3-Symbol

Genes (10): CD24, CD163, IL3RA, CD14, NCAM1, CD4, SIGLEC1, CD86, FCGR3B, PTPRC
Column: ane-143-1303-s001.pdf-0-Unnamed_0

Paper: PMC13343455
